Source: Rummagene, which extracts columns of genes from supplementary tables. Genes are given as human symbols even where the study used another organism, and not in the table's order.

Genes (8): CELF1 CDH1 JAM3 CTNNB1 PLEKHA7 CGN JAM2 CTNNA1
Column: gutjnl-2016-311477.nxml--Unnamed_1
Caption: larger patient cohort (IBS-D, n=37; HC, n=17). Similar results were obtained by both techniques (**table 3**)  nCounter validation of RNAseq dataGene symbolCDH1CELF1CGNCTNNA1CTNNB1F11R (JAM1)JAM2JAM3PLEKHA7

Paper: PMC5561373
